Gene lists read by software from the paper's tables and supplementary files (Rummagene). Names were converted to human gene symbols, whatever the organism studied; row order is not kept.

Genes (48): ATM, CDKN2A, AURKA, BAZ1A, BTK, AXL, ARID1A, ACVR2A, AKT1, BRIP1, BRCA1, CDH1, CDKN1A, ALK, AREG, ARNT, CCND1, ASXL1, CDK12, CDK4, BRCA2, AFF3, CBL, AR, CDK6, AKT3, BLM, ARAF, CDKN2C, BCL2, ANK1, AKT2, ATR, ARHGAP5, CCNE1, CCND3, CDKN1B, BRAF, CD274, CDH10, BCOR, BMP5, CARS1, B2M, APC, CCND2, CDKN2B, BAP1
Column: mmc1.docx-1-ABL1

Genes (48): DICER1, FGFR1, FGFR3, EPHA3, EGFR, CRTC3, ERBB4, CRNKL1, CUL3, CTNND2, ERCC6, FAT1, EPHA2, CHEK2, CRLF2, FGF4, ERCC4, CRBN, EREG, CIITA, FBXW7, CYSLTR2, FAM47C, ERCC1, CTNNB1, ERBB3, DDR2, DPYD, DNMT3A, FANCC, FGFR2, ERBB2, CSF3R, ESR1, FGF19, FAM135B, ERCC2, CSF1R, FANCA, CHIC2, FES, FANCG, FGF3, EWSR1, CHEK1, EZH2, CHD2, CIC
Column: mmc1.docx-1-CDX2

Genes (48): GATA3, JUN, MDM2, INPP4B, FOXA1, IDH2, MITF, KCNJ5, MAP2K1, GNAQ, JAK1, FLT4, HEY1, IGF1R, KMT2D, JAK3, JAK2, FH, GLI2, FHIT, HOOK3, IGF2, ITGAV, LMNA, KRAS, HDAC2, MDM4, FLT1, MCL1, HRAS, MECOM, LASP1, FRS2, KMT2A, FLCN, HGF, MAP2K2, MAP2K4, G6PD, GNA11, LRP1B, MET, KDR, GNAS, FLT3, IL7R, KIT, IDH1
Column: mmc1.docx-1-FGFR4

Genes (48): MPL, PIK3CA, PMS2, NFE2L2, PAX5, PDGFB, PAK1, MLLT3, MYC, PIK3CB, NF1, NTRK3, MRE11, POLE, MSH6, NFIB, PDCD1LG2, NOTCH2, NF2, PTCH1, MYCN, PML, MSH2, PIK3R1, PIK3R2, PALB2, NRG1, NTRK2, PLCG2, NRAS, PDPK1, MYD88, NKX2-1, NTRK1, PRCC, PBRM1, POLG, PPARG, PSIP1, PDGFRB, NPM1, MTOR, MSH3, PDGFRA, NOTCH1, PPM1D, POLD1, PRKCH
Column: mmc1.docx-1-MLH1

Genes (48): TOP2A, TMEM127, RPTOR, SRGAP3, SDHC, RET, TP53, SMAD4, RAD50, SUZ12, RB1, SRSF2, SMARCB1, U2AF1, STAG2, STK11, TSC1, SLC29A1, SH2B3, SETD2, TCF3, ROS1, USP6, RARA, SF3B1, SMO, RAC1, SMARCA4, PTPRD, RNF43, SMARCA1, SERPINB3, TBX3, SYK, RUNX1, UGT1A1, TET2, TSC2, RAD51, RAF1, RGS7, PTK6, TPMT, RICTOR, TERT, SDC4, RAD51C, TMPRSS2
Column: mmc1.docx-1-PTEN

Genes (48): GJB2, BARD1, FAS, FANCD2, GBA1, DDB2, CDC73, FANCI, APOBEC3B, FANCF, ZNF479, FAH, CXCR4, EXT2, NSD3, DKC1, ERCC3, ERCC5, HFE, CEBPA, HNF1A, COL7A1, EXT1, GREM1, CTR9, EPCAM, CDKN1C, GALNT12, BUB1B, ITK, HMBS, AXIN2, GPC3, ETV6, DIS3L2, FEN1, ZNRF3, FANCM, DROSHA, ABCB11, CYLD, FANCE, GATA2, BMPR1A, FANCL, VHL, DOCK8, ELANE
Column: mmc1.docx-1-VEGFA

Genes (48): TGFBR2, SDHD, MTAP, POLH, PRKAR1A, PTPN11, SUFU, NHP2, SDHB, PHOX2B, RECQL4, SLC25A13, LZTR1, RAD51D, PMS1, NBN, NOP10, SH2D1A, TGFBR1, PTPN13, MUTYH, STAT3, SPOP, SRY, NTHL1, MAX, SLX4, RECQL, POLQ, SHOC2, SERPINA1, NME1, SBDS, SOS1, RFWD3, TP63, SDHA, SETBP1, PRDM9, POT1, MEN1, RAD51B, SDHAF2, PRF1, LMO1, RHBDF2, SPRTN, PRSS1
Column: mmc1.docx-1-JMJD1C

Genes (48): BCL6, TYK2, BTG1, ARID2, ATP2B3, AFF4, EPHA7, NUP93, SRC, ABI1, BCL10, XPA, GNA13, UROD, XPC, PPP2R2A, CDK8, ATP1A1, EED, NSD2, ZNF750, WAS, MEF2B, ACVR1, ATRX, HOXB13, MYB, FOXP1, RXRA, PIK3CD, WT1, IKBKE, ACKR3, NT5C2, BCL2L1, SMARCA2, NFKBIA, DIS3, XRCC2, ACSL3, AXIN1, TSHR, GRIN2A, NRG3, PTK2, AMER1, GLI1, WRN
Column: mmc1.docx-1-TRIM37

Genes (48): ELK4, EBF1, CACNA1D, CLTCL1, KNL1, CCDC6, CBFA2T3, DDX10, BIRC3, DDIT3, CANT1, CAMTA1, EPS15, DDX3X, CBFB, EPAS1, ELF4, EIF3E, CBLB, CARD11, CREB3L1, DDX6, CUX1, CDH11, BRD4, ELL, CTCF, CLIP1, EIF4A2, EP300, CRTC1, ETNK1, CD79B, BCL11B, CREB3L2, CNBP, CNOT3, CD79A, DDX5, CHD4, BCORL1, CREBBP, DAXX, ERC1, DNM2, CALR, CCNB1IP1, CASP8
Column: mmc1.docx-1-BCL11A

Genes (48): PREX2, GAS7, RAD21, PAX3, RHOA, FAT4, KEAP1, LIFR, PER1, POU2AF1, RBM10, RHOH, H3-3A, HIF1A, PAX7, LEF1, MAPK1, NCOR2, POU5F1, SLC34A2, KDM6A, PICALM, IL6ST, PAX8, NDRG1, SFPQ, MED12, NONO, SLC45A3, SMAD3, PPP6C, NAB2, SMAD2, HOXA11, PRDM16, FUBP1, PIM1, PTPRT, FUS, KLF4, QKI, HNRNPA2B1, RANBP2, LCK, HIP1, RNF213, PRKACA, RAP1GDS1
Column: mmc1.docx-1-EZR

Genes (48): RPS6KB1, ZFHX3, IKZF1, MLST8, XPO1, PHF6, HES1, MAP3K1, ACVR1B, HDAC1, TNFAIP3, LATS1, SOX9, TRAF7, CUL1, KDM5C, RIT1, GATA1, KDM5A, YAP1, THBS2, CDK2, TET1, MYCL, RHEB, TFE3, SPEN, USP8, TEAD2, H3C2, TCF7L2, RASA1, ARID1B, GRB2, PPP2R1A, MGA, DNMT1, NCOA3, PRDM1, PIK3R3, NCOR1, ERRFI1, KMT2C, SOCS1, LATS2, FOXL2, WIF1, TCL1A
Column: mmc1.docx-1-TBL1XR1

Genes (48): CLK2, CDK7, FAAP100, EME2, HELQ, EME1, DUT, CCNH, HFM1, SPRED1, CETN2, FAN1, DCLRE1C, GSK3B, ENDOV, NOTCH4, GTF2H3, ERF, DCLRE1B, GTF2H1, NOTCH3, FAAP20, APEX2, APEX1, CHAF1A, DMC1, GTF2H4, DCLRE1A, GEN1, RPS6KA3, GTF2H5, ATRIP, MPLKIP, HUS1, APTX, APLF, DDB1, HMGB1, FAAP24, ALKBH2, ALKBH3, UVSSA, FANCB, CENPS, HLTF, ERCC8, EXO1, H2AX
Column: mmc1.docx-1-PLXNB1

Genes (48): MNAT1, RAD54L, NHEJ1, NEIL1, REV3L, MLH3, POLL, RAD54B, RMI1, PARP3, RAD18, PARP2, MGMT, MSH4, RECQL5, PRPF19, RBBP8, POLK, MDC1, RAD9A, PCNA, MMS19, RAD23A, NUDT1, RAD52, NABP2, MUS81, MBD4, RAD23B, RDM1, NEIL2, POLN, MPG, NEIL3, MAD2L2, OGG1, RAD1, LIG3, PNKP, POLM, PRKDC, POLI, POLB, PARP1, REV1, RIF1, LIG4, RMI2
Column: mmc1.docx-1-LIG1

Genes (48): EPHB1, GLI3, FRK, RPA1, XRCC3, XAB2, XRCC5, RRM2B, SOX2, UBE2T, SETMAR, TDG, XRCC6, BIRC5, RPA3, SEM1, RUNX1T1, RNF4, TDP1, TREX2, USP1, ABRAXAS1, RPA2, SPO11, TP53BP1, UNG, RPA4, SHPRH, TOP3A, UBE2V2, TREX1, EMSY, XRCC4, RNF8, IRS2, UBE2B, UBE2N, UBE2A, CRKL, ZNF217, TOPBP1, SPTA1, SMUG1, XRCC1, ZNF703, TOP3B, SLIT2, TDP2
Column: mmc1.docx-1-RNF168

Genes (46): PPP4R1, CCNO, PARP4, ELF3, RFC2, SLX1A, POLD4, WDR48, PER2, MYOD1, PPP4R3B, PPP4R3A, POLE3, RAD54L2, AEN, HMGA2, CUL5, CYP17A1, RFC5, PPP4R4, PER3, TSPAN31, PLXNA1, POLE2, TIMELESS, CENPX, MSH5, CUL4A, CHD1, RFC4, HUS1B, RFC1, GSTT1, PEDS1, POLE4, ZBTB16, RBX1, DNTT, GFI1, TELO2, SGK1, RFC3, PCDH9, RAD9B, PPP4R2, ELOA
Column: mmc1.docx-1-POLD3

Paper: PMC10825235
